Paper: PMC12363384 (part 10 of 22)
Gene lists read by software from the paper's tables and supplementary files (Rummagene). Names were converted to human gene symbols, whatever the organism studied; row order is not kept.

Column: FSB2-39-e70951-s005.xlsx-DS4_15-Unnamed_2
Genes (2120): A1BG, A2M, AAK1, AAMDC, AARS1, AARSD1, ABAT, ABCE1, ABCF1, ABHD10, ABHD11, ABHD14B, ABHD6, ABI1, ABI3BP, ABRACL, ABRAXAS2, ACAA1, ACAA2, ACAD11, ACAD9, ACAN, ACAT1, ACAT2, ACE2, ACHE, ACLY, ACO1, ACO2, ACOX1, ACP1, ACSF2, ACSL4, ACSL6, ACSS2, ACSS3, ACTA2, ACTN1, ACTN4, ACTR1A, ACTR1B, ACY1, ADAM12, ADAMDEC1, ADAMTS1, ADAMTS13, ADAMTS4, ADAMTSL4, ADAR, ADD1, ADD2, ADGRE5, ADGRF5, ADGRL4, ADH5, ADK, ADPRH, ADRM1, ADSL, AEBP1, AFDN, AFG3L2, AFM, AFP, AGL, AGRN, AHCY, AHCYL2, AHI1, AHNAK, AHSA1, AIF1, AIFM1, AIP, AK3, AKAP1, AKAP12, AKAP13, AKR1A1, AKR1B1, AKR1B10, AKT2, ALAD, ALB, ALCAM, ALDH16A1, ALDH18A1, ALDH1A1, ALDH2, ALDH3A2, ALDH7A1, ALDH9A1, ALDOA, ALDOB, ALDOC, ALPL, AMACR, AMBP, AMH, AMPH, AMY2A, ANGPTL3, ANGPTL6, ANK2, ANK3, ANKFY1, ANKRD13A, ANKRD17, ANP32B, ANP32E, ANXA3, ANXA5, ANXA6, ANXA8, AOC3, AP1B1, AP1G1, AP1M2, AP1S1, AP2A2, AP2B1, AP3B1, AP3D1, AP3M1, APCS, APEH, API5, APIP, APMAP, APOA1, APOA2, APOA4, APOB, APOC3, APOD, APOE, APOH, APOM, APP, APPL1, APRT, ARF3, ARF4, ARFGAP3, ARG1, ARGLU1, ARHGAP17, ARHGAP45, ARHGDIA, ARHGEF1, ARHGEF12, ARHGEF19, ARHGEF37, ARHGEF7, ARHGEF9, ARIH1, ARL1, ARL2, ARL3, ARL6IP1, ARL8A, ARMC1, ARPC1B, ARPC2, ARPC3, ARPC4, ARPC5, ARPC5L, ARPP19, ARRB1, ARSA, ARSB, ASAH1, ASF1A, ASL, ASPH, ASPM, ASPN, ASPSCR1, ASRGL1, ASS1, ATF7IP2, ATG16L1, ATG3, ATG5, ATOX1, ATP1A1, ATP1B1, ATP2A2, ATP2B4, ATP5F1B, ATP5PF, ATP6V1A, ATXN10, ATXN2L, AXL, AZGP1, BAG2, BAG3, BAG5, BAK1, BANF1, BAX, BAZ1A, BBS9, BCAM, BCAP29, BCAP31, BCAT1, BCL2L13, BCL7C, BCLAF1, BGN, BHMT, BLMH, BLOC1S2, BLVRA, BMP1, BOLA2B, BORCS5, BORCS6, BPHL, BRD4, BRI3BP, BROX, BTD, BTF3, BTF3L4, BUD31, BZW1, C1QA, C1QB, C1QBP, C1QC, C1R, C2, C3, C4A, C4BPA, C5, C6, C7, C8A, C8B, C9, CA1, CA2, CA8, CAB39L, CACNA2D1, CACYBP, CADM1, CALD1, CAMK2B, CAND1, CAP1, CAP2, CAPG, CAPN1, CAPN2, CAPN5, CAPNS1, CAPZA1, CAPZA2, CARHSP1, CASC3, CASK, CASP3, CASP6, CASP7, CAT, CAV1, CAVIN1, CBFB, CBLN4, CBS, CBX1, CBX3, CC2D1A, CCAR1, CCAR2, CCDC110, CCDC124, CCDC171, CCDC22, CCDC25, CCDC43, CCDC6, CCL14, CCS, CCT2, CCT3, CCT4, CCT5, CCT7, CCT8, CD14, CD177, CD276, CD2AP, CD300LG, CD34, CD44, CD47, CD55, CD58, CD59, CD5L, CD74, CD9, CD93, CD99, CDC37, CDC42, CDC42BPB, CDC5L, CDH1, CDH11, CDH13, CDH17, CDH19, CDH2, CDH5, CDH6, CDKN2AIP, CDR2L, CDSN, CDV3, CEACAM1, CELF2, CENPF, CENPV, CFAP43, CFD, CFH, CFI, CFL1, CFP, CGREF1, CHAMP1, CHD4, CHERP, CHIA, CHKB, CHL1, CHMP2A, CHMP4A, CHMP4B, CHORDC1, CHST3, CIAPIN1, CILP2, CIRBP, CKAP4, CKB, CLASP1, CLCC1, CLEC11A, CLEC3B, CLIC1, CLIC4, CLIC6, CLIP2, CLMN, CLTB, CLTC, CLU, CMAS, CMBL, CMTM6, CNDP2, CNN1, CNN2, CNOT1, CNOT10, CNOT12, CNOT3, CNP, CNPY2, CNPY3, CNPY4, CNRIP1, CNST, CNTF, CNTN1, COA6, COL11A1, COL11A2, COL12A1, COL14A1, COL18A1, COL1A1, COL1A2, COL21A1, COL2A1, COL3A1, COL4A1, COL5A1, COL6A1, COL6A2, COL6A3, COLEC10, COLEC11, COMMD2, COMMD4, COMMD5, COMP, COPA, COPB2, COPS2, COPS5, COPS6, COPS7A, COPS7B, COPS8, COPZ2, CORO1B, CORO1C, COTL1, COX15, COX5B, COX6A1, COXFA4, CP, CPB2, CPN1, CPN2, CPNE1, CPQ, CPSF7, CPT1A, CPT2, CPXM1, CRABP1, CRBN, CREBBP, CREG1, CREM, CRIP2, CRIPT, CRK, CRKL, CRNKL1, CROT, CRTC1, CRYAB, CRYM, CS, CSAD, CSDE1, CSF1R, CSK, CSN1S1, CSN2, CSPG4, CSRP1, CSRP2, CST3, CST6, CSTF1, CSTF2, CTBP1, CTNNA1, CTNNB1, CTNNBL1, CTNND1, CTPS2, CTSB, CTSC, CTSD, CTSL, CTSS, CTSZ, CTTN, CUL1, CUL2, CUL3, CUL4B, CUL5, CUTC, CWC15, CXCL2, CYB5B, CYB5R3, CYBB, CYBRD1, CYFIP1, CYP20A1, CYP27A1, CYP39A1, CYRIB, CYTL1, CZIB, DAB2, DAG1, DAP, DAZAP1, DBI, DBN1, DCAF8, DCLK1, DCPH1, DCPS, DCTN1, DCTN2, DCTN3, DCTN4, DCTN5, DCTN6, DDAH1, DDAH2, DDB1, DDI2, DDX17, DDX21, DDX23, DDX28, DDX31, DDX3X, DDX41, DDX46, DDX6, DECR1, DEK, DENND4C, DENR, DES, DFFA, DGKA, DHRS1, DHRS11, DHRS7, DHX15, DHX30, DHX36, DIABLO, DIAPH1, DKC1, DKK3, DLD, DLGAP4, DLST, DMD, DNAH8, DNAJA1, DNAJA4, DNAJB4, DNAJB6, DNAJC11, DNAJC7, DNAJC8, DNAJC9, DNAL1, DNM1L, DNMT3A, DNPEP, DOCK7, DOCK9, DPCD, DPP3, DPP7, DPP9, DPY30, DPYD, DPYS, DPYSL3, DR1, DRG1, DRG2, DSC2, DSG1, DSG2, DSP, DST, DSTN, DTNA, DUSP28, DUSP3, DYM, DYNC1H1, DYNC1LI1, DYNC1LI2, DYNLL2, DYNLT3, ECH1, ECI2, EDF1, EEF1B2, EEF1D, EEF1E1, EEF1G, EEF2, EFEMP1, EFEMP2, EFNB2, EGFR, EGLN1, EHD2, EIF2A, EIF2AK2, EIF2B1, EIF2S3, EIF3M, EIF4A1, EIF4A2, EIF5, EIF5A, EIF5B, EIPR1, ELAVL1, ELOA, ELOB, ELP1, ELP3, EMILIN1, EMILIN3, EML1, EML2, EML3, ENAH, ENO1, ENO2, ENOSF1, ENPP1, ENPP2, ENPP4, ENPP5, ENPP6, ENSA, EPB41L2, EPB41L3, EPCAM, EPHB3, EPHX1, EPHX2, EPPK1, EPRS1, EPS15, EPS15L1, ERAP1, ERAP2, ERC1, ERI3, ERP29, ESD, ESYT2, ETF1, ETFA, EVL, EWSR1, EXOC7, EXOC8, EXOG, EXOSC6, EXOSC7, EXOSC9, F11, F11R, F12, F13A1, F13B, F2, F5, F7, F9, FABP1, FABP3, FABP5, FABP7, FADD, FAHD2B, FAM107B, FAM120C, FAM151B, FAM174A, FAM184B, FAM20C, FAM50A, FAP, FARP1, FARSA, FARSB, FASN, FAT1, FBLN1, FBLN2, FBLN5, FBN1, FBXO22, FCGBP, FDFT1, FDPS, FERMT2, FETUB, FGA, FGB, FGD1, FGD5, FGFR1, FGG, FGL2, FH, FHL1, FHL2, FHL3, FKBP3, FKBP4, FKBP5, FKBP9, FLNA, FLNB, FLNC, FLRT2, FLT4, FMOD, FMR1, FN1, FNBP1, FNTA, FOLR1, FRG1, FRY, FSCN1, FST, FSTL1, FTH1, FUBP1, FUBP3, FUCA1, FXR1, FYCO1, G3BP2, G6PD, GAA, GABPB1, GALK1, GALK2, GALM, GAMT, GANAB, GARIN1B, GART, GAS6, GATAD2A, GBP1, GC, GCLC, GCN1, GDI2, GEN1, GFPT1, GFRA2, GFUS, GGA1, GGA2, GGCT, GGH, GGPS1, GIPC1, GIPC2, GIT1, GLA, GLG1, GLIPR2, GLO1, GLOD4, GLUD1, GLYR1, GM2A, GMDS, GMFB, GMPPA, GMPR2, GMPS, GNA11, GNAI2, GNAI3, GNAO1, GNAQ, GNB2, GNB4, GNG10, GNG11, GNG2, GNL1, GNPDA1, GNPDA2, GNPNAT1, GNPTG, GNS, GOLGA2, GOLGA4, GOLGA5, GOLGB1, GOLM1, GOLM2, GORAB, GOSR1, GOSR2, GOT1, GP1BA, GP2, GPC1, GPD1L, GPI, GPLD1, GPS1, GPT2, GPX3, GRN, GRP, GRPEL1, GSDME, GSKIP, GSN, GSR, GSS, GSTA1, GSTA2, GSTA4, GSTM3, GSTM4, GSTT1, GTF2A2, GTF2F2, GTPBP4, GXYLT1, GYG1, H1-0, H1-10, H1-4, H2BC21, HAAO, HABP2, HADH, HAGH, HBB, HCLS1, HDAC2, HDAC7, HDGF, HDGFL2, HDGFL3, HDHD2, HEBP2, HERC4, HEXA, HEXIM1, HGFAC, HGS, HIBADH, HIBCH, HIF1AN, HIKESHI, HINT2, HK1, HMBS, HMCN1, HMGA1, HMGCL, HMGCS1, HMGN5, HMOX1, HMOX2, HNMT, HNRNPA1, HNRNPA2B1, HNRNPA3, HNRNPAB, HNRNPC, HNRNPD, HNRNPDL, HNRNPH1, HNRNPH3, HNRNPL, HNRNPLL, HNRNPM, HNRNPR, HNRNPU, HNRNPUL1, HNRNPUL2, HOOK3, HP, HP1BP3, HPCAL1, HPD, HPX, HRG, HS1BP3, HSBP1, HSCB, HSD17B1, HSD17B4, HSDL2, HSPA2, HSPA4, HSPA6, HSPA9, HSPB6, HSPB7, HSPD1, HSPE1, HSPG2, HSPH1, HTATIP2, HTATSF1, HTRA1, HYOU1, IAH1, IARS2, ICAM1, ICOSLG, IDH2, IFIT3, IFIT5, IGBP1, IGDCC4, IGFBP1, IGFBP2, IGFBP3, IGFBP4, IGFBP5, IGFBP6, IGFBP7, IGL, IL6ST, ILF3, ILKAP, IMMT, IMPDH2, IMPG2, INO80D, INPP1, IPO4, IPO5, IPO7, IPO8, IPO9, IQGAP1, IRF2BP2, IRF3, ISCU, ISOC1, ITGA2, ITGA6, ITGB1, ITGB4, ITIH1, ITIH2, ITIH3, ITIH4, ITPA, ITPKA, ITPKB, IVD, IWS1, JCHAIN, JPT2, JUP, KARS1, KCTD12, KDM1A, KHDRBS1, KHK, KIAA1217, KIAA1958, KIF2A, KIT, KLC1, KLKB1, KNG1, KPNA3, KPNA4, KPNB1, KRT1, KRT10, KRT14, KRT17, KRT18, KRT19, KRT2, KRT25, KRT3, KRT31, KRT5, KRT6A, KRT7, KRT73, KRT74, KRT75, KRT83, KTN1, KYAT1, L3HYPDH, LAMA2, LAMA4, LAMA5, LAMB1, LAMC1, LAMP1, LAMP2, LAMTOR1, LAMTOR3, LAMTOR4, LAMTOR5, LANCL1, LANCL2, LAP3, LARP7, LARS1, LASP1, LBP, LBR, LCAT, LCMT1, LCP1, LDHA, LDHB, LEMD2, LETM1, LGALS1, LGALS3, LGALS3BP, LGALSL, LIMA1, LIMS1, LIMS2, LIN7C, LIPG, LLGL1, LMAN1, LMAN2, LMCD1, LMNA, LMNB1, LMNB2, LONP1, LOX, LPP, LRBA, LRG1, LRIG3, LRP1, LRP2, LRPAP1, LRPPRC, LRRC47, LRRC57, LRRC59, LRRFIP1, LRRFIP2, LRRK1, LSAMP, LSM14A, LSM3, LSM4, LSM7, LSM8, LSP1, LTA4H, LTBP1, LTBP4, LUC7L, LUC7L2, LUC7L3, LXN, LY6G6C, LYAR, LYPLAL1, LZTFL1, MACF1, MACROH2A1, MAD1L1, MAGED2, MAN1A1, MAN2C1, MAP1A, MAP1B, MAP1S, MAP2, MAP2K1, MAP2K2, MAP3K20, MAP4, MAP7, MAPK3, MAPK9, MAPRE1, MAPRE3, MARCKSL1, MARS1, MASP1, MASP2, MAT2A, MATR3, MB, MBL2, MBLAC1, MBNL1, MCCC2, MCM2, MCU, MDH1, MDH2, MDK, ME1, MECP2, MECR, MEF2D, MEGF10, MELTF, MEMO1, MEPCE, MERTK, METAP1, METAP2, METTL26, MFAP1, MFAP5, MFF, MGAM2, MGAT1, MGAT2, MGST3, MIA2, MIA3, MID1, MMP2, MMRN2, MOB1A, MOGS, MPI, MPP1, MPP7, MPRIP, MRC2, MRI1, MRPL12, MSH2, MSI2, MSN, MSRA, MSRB3, MTA2, MTAP, MTDH, MTHFD1, MTPN, MTX1, MUSTN1, MVD, MVP, MXRA7, MXRA8, MYBBP1A, MYCBP, MYDGF, MYH10, MYH11, MYH14, MYH9, MYL6, MYL9, MYLK, MYO18B, MYO1B, MYO1C, MYO6, MYOC, MYOF, MYT1L, NAA15, NAA25, NACA, NAE1, NAGA, NAGLU, NAMPT, NANS, NAP1L4, NARS1, NASP, NBEA, NCAM1, NCBP1, NCOA7, NDRG1, NDRG4, NDUFA6, NDUFB7, NDUFS5, NDUFS6, NDUFS8, NDUFV3, NECAP1, NECTIN1, NECTIN2, NEDD8, NEK9, NELFB, NELL2, NEO1, NES, NFIC, NFKB1, NHERF2, NHLRC3, NIBAN1, NIBAN2, NID1, NID2, NIPSNAP3A, NIT2, NKTR, NKX2-2, NLE1, NLRP1, NME2, NME3, NMRAL1, NOLC1, NONO, NOP14, NOP16, NOP2, NOTCH1, NOTCH2, NOTCH3, NPC2, NPEPPS, NPL, NPLOC4, NPM1, NPNT, NQO1, NQO2, NRAS, NRBP1, NRCAM, NRP1, NRP2, NSDHL, NSFL1C, NSUN2, NUBP1, NUCB1, NUCB2, NUCKS1, NUDC, NUDCD2, NUDCD3, NUDT1, NUDT15, NUDT16, NUDT5, NUDT9, NUMA1, NUP133, NUP37, NUP43, NUP50, NUP62, NUP88, NUP98, NUTF2, NXN, NXT2, OAF, OARD1, OAT, OCIAD2, ODF2, OGA, OGDH, OGFR, OIT3, OLA1, OLFML1, OLFML3, OMD, OPA1, OSBP, OSBPL8, OSGEP, OSMR, OXCT1, OXSR1, P4HB, PA2G4, PAAF1, PABPC4, PACS1, PACSIN2, PAF1, PAICS, PAIP1, PAK2, PALLD, PALM, PANK4, PAPSS1, PARK7, PARN, PARP1, PARVA, PARVB, PAWR, PBDC1, PBXIP1, PC, PCBD1, PCBP1, PCBP2, PCCA, PCCB, PCDH1, PCDH12, PCDH18, PCDHGC3, PCID2, PCK2, PCMT1, PCNA, PCOLCE, PCP4L1, PCYOX1, PDAP1, PDCD10, PDCD7, PDE12, PDE2A, PDGFRB, PDHB, PDIA6, PDLIM1, PDLIM3, PDS5A, PDS5B, PDXK, PDZD11, PEA15, PEBP4, PEF1, PELP1, PENK, PEPD, PEX14, PFAS, PFDN1, PFDN2, PFDN4, PFDN5, PFDN6, PFKFB2, PFKL, PFKM, PFKP, PFN1, PFN2, PGAM1, PGD, PGGT1B, PGK1, PGLYRP1, PGLYRP2, PGM1, PGM2, PGM2L1, PGM3, PGM5, PGP, PGR, PHF2, PHGDH, PHYHD1, PI16, PIN4, PINLYP, PIP4P1, PITPNA, PITPNB, PITRM1, PKD2L2, PKM, PKP1, PLA2G7, PLBD1, PLBD2, PLCD1, PLEC, PLEK, PLEKHA4, PLEKHA5, PLEKHO2, PLG, PLIN3, PLRG1, PLS1, PLS3, PLTP, PLVAP, PLXDC1, PLXDC2, PLXNB2, PML, PMPCA, PNN, POLR2A, POLR2C, POLR2E, POLR2F, POLR2G, POLR2H, PON1, POR, POSTN, PPA2, PPARD, PPCS, PPFIA1, PPIA, PPIB, PPIL1, PPIL3, PPIL4, PPM1A, PPM1B, PPM1H, PPP1CA, PPP1CB, PPP1CC, PPP1R12A, PPP1R14A, PPP1R18, PPP1R1B, PPP1R9B, PPP2CA, PPP2CB, PPP2R1A, PPP2R2A, PPP2R5A, PPP2R5E, PPP4C, PPP5C, PPP6C, PPWD1, PRDX1, PRDX2, PRDX4, PRDX5, PREB, PREP, PRG4, PRKACA, PRKACB, PRKAR2A, PRKAR2B, PRKCSH, PROC, PRODH, PROS1, PRPF3, PRPF38A, PRPF4, PRPF40A, PRPF6, PRPF8, PRPS1, PRPS1L1, PRPS2, PRPSAP1, PRSS8, PRUNE2, PSAP, PSAT1, PSMA1, PSMA2, PSMA3, PSMA4, PSMA5, PSMA6, PSMA7, PSMB1, PSMB2, PSMB3, PSMB4, PSMB5, PSMB6, PSMB7, PSMB8, PSMC2, PSMC4, PSMC6, PSMD10, PSMD12, PSMD3, PSMD5, PSMD6, PSMD7, PSMD8, PSMG1, PSPC1, PSPH, PTBP1, PTER, PTGDS, PTGES3, PTGFRN, PTGR1, PTGR2, PTK2, PTK7, PTMA, PTMS, PTP4A2, PTPN1, PTPN11, PTPN2, PTPN23, PTPRD, PTPRF, PTPRK, PTPRS, PTPRU, PTRHD1, PTX3, PURA, PURB, PUS3, PXDN, PYGB, PYGL, PYGM, QDPR, QKI, QNG1, QPCT, QPRT, RAB10, RAB11B, RAB14, RAB18, RAB1A, RAB1B, RAB21, RAB22A, RAB25, RAB2A, RAB34, RAB5A, RAB5B, RAB6A, RAB7A, RAB8A, RAB8B, RABEP2, RABGAP1, RABGGTB, RABIF, RAD23B, RAD50, RAD54L, RAI14, RALA, RALB, RAN, RANBP1, RANBP2, RANBP3, RAP1A, RAP1B, RAP2C, RAVER1, RBBP4, RBBP5, RBBP7, RBM10, RBM12, RBM14, RBM15, RBM17, RBM22, RBM25, RBM3, RBM39, RBM44, RBM47, RBM8A, RBP4, RBPMS, RBX1, RCC1, RCC2, RCN1, RCN3, RCOR1, RDH13, RDX, RECK, RELA, RELN, REPS1, RET, REV3L, RFTN1, RFX5, RGN, RGS10, RHOG, RIDA, RNASET2, RNF17, RNF213, RNF7, RNH1, RNMT, RNPEP, RNPS1, RO60, ROBO1, ROBO4, ROCK2, RP2, RPA2, RPE, RPL10A, RPL14, RPL15, RPL17, RPL18A, RPL21, RPL23, RPL29, RPL30, RPL32, RPL34, RPL36, RPL6, RPL7, RPL7A, RPL8, RPL9, RPLP0, RPLP2, RPN1, RPRD1B, RPS10, RPS11, RPS14, RPS15, RPS16, RPS17, RPS2, RPS21, RPS24, RPS27A, RPS27L, RPS28, RPS3A, RPS6, RPS7, RPS9, RPSA, RRAS, RRBP1, RRM1, RRP12, RRP9, RSF1, RSL1D1, RSRC2, RSU1, RTCB, RTF1, RUVBL2, RWDD1, S100A11, S100A13, S100A14, SAA4, SACS, SAFB, SAFB2, SAMM50, SAP18, SAPCD2, SARNP, SART1, SBDS, SBSN, SCARA5, SCARB2, SCFD1, SCIN, SCLY, SCN2A, SCN4A, SCO1, SCP2, SCRIB, SCRN3, SCUBE2, SCUBE3, SDC4, SDCBP, SDE2, SDHA, SDHB, SDHD, SEC16A, SEC22B, SEC23A, SEC23B, SEC23IP, SEC24C, SEC24D, SEC31A, SEC62, SELENBP1, SELENOP, SEMA3C, SEMA4B, SEMA5A, SEMA7A, SEPTIN10, SEPTIN11, SEPTIN5, SEPTIN6, SEPTIN7, SEPTIN8, SEPTIN9, SERPINA10, SERPINA11, SERPINA5, SERPINB1, SERPINB12, SERPINB13, SERPINB5, SERPINB6, SERPIND1, SERPING1, SERPINH1, SESN3, SETD7, SF1, SF3A2, SF3A3, SF3B1, SF3B2, SF3B3, SF3B5, SFN, SFPQ, SGTA, SH3BGRL2, SH3BGRL3, SH3D19, SH3GLB1, SH3GLB2, SH3PXD2B, SHBG, SHFL, SHTN1, SIN3A, SIPA1, SIRT2, SIRT5, SKIC2, SKIC3, SKIC8, SLC25A1, SLC25A10, SLC25A12, SLC25A24, SLC3A2, SLC44A2, SLMAP, SLTM, SMARCA1, SMARCA4, SMARCB1, SMARCC1, SMARCD2, SMARCE1, SMC3, SMPD1, SMPDL3A, SMPDL3B, SMS, SMTN, SMU1, SMUG1, SNAP23, SND1, SNRNP200, SNRPA, SNRPA1, SNRPB, SNRPB2, SNRPC, SNRPD1, SNRPE, SNTB2, SNX1, SNX2, SNX3, SNX5, SNX6, SNX9, SOAT1, SOD1, SOD3, SORBS1, SORBS3, SORD, SP3, SPAG9, SPARC, SPARCL1, SPART, SPCS3, SPINK5, SPINT1, SPINT2, SPO11, SPP1, SPR, SPTAN1, SPTBN2, SQOR, SQSTM1, SRA1, SRC, SRGN, SRP19, SRP54, SRP72, SRPK2, SRPRB, SRRM1, SRRM2, SRSF1, SRSF4, SRSF5, SRSF6, SSB, SSC5D, SSH3, SSR3, ST13, STAB1, STAG1, STAM, STAMBP, STARD10, STAT1, STAT3, STAU1, STIM1, STIP1, STK24, STK38L, STMN1, STOM, STOML2, STRAP, STRN, STRN3, STUB1, STX12, STX18, STX4, STX6, STX7, STXBP2, SUB1, SUCLA2, SUCLG1, SUMO1, SUMO3, SUOX, SUPT6H, SVIL, SWAP70, SYCE2, SYCP3, SYNC, SYNE1, SYNE2, SYNM, SYNPO2, SZRD1, TACC1, TAF15, TAGLN2, TALDO1, TARDBP, TARS3, TATDN1, TAX1BP3, TBC1D20, TBC1D4, TBCA, TBCC, TBCD, TBL2, TCEA1, TCERG1, TCOF1, TCP11L2, TDRD9, TERF2, TES, TEX264, TF, TFG, TFRC, TG, TGFB1I1, TGFBR3, TGM2, THBS1, THBS2, THBS4, THNSL1, THRAP3, THTPA, THUMPD1, THY1, THYN1, TIA1, TIAL1, TIE1, TIMCC, TIMP1, TIMP2, TIPRL, TJP1, TJP2, TKT, TLN1, TLN2, TMCC2, TMED2, TMED9, TMEM123, TMEM132C, TMEM167A, TMEM263, TMEM87A, TMOD1, TMOD3, TMSB10, TMX3, TNC, TNFAIP8, TNPO3, TNS2, TNXB, TOLLIP, TOM1, TOMM20, TOMM40, TOP1, TOPAZ1, TOR1AIP1, TP53RK, TPD52, TPD52L1, TPI1, TPM1, TPM2, TPM3, TPM4, TPP1, TPRKB, TPT1, TRA2A, TRAPPC3, TRAPPC8, TREML1, TRIM28, TRIM33, TRIM35, TRIOBP, TRIP10, TRIP11, TRIP12, TSC22D1, TSG101, TSLIG3B, TSNAX, TSSK4, TST, TSTD1, TTC1, TTC38, TUBA1C, TUBB, TUBB1, TUBB6, TWF1, TWF2, TWSG1, TXN, TXNDC5, TXNL1, TXNRD1, U2AF1, U2AF2, U2SURP, UAP1, UBA1, UBA3, UBA5, UBAP2L, UBE2G1, UBE2H, UBE2L3, UBE2N, UBE2O, UBE2R2, UBE2V1, UBE2V2, UBE2Z, UBE4B, UBFD1, UBL5, UBL7, UBLCP1, UBR1, UBR4, UBTF, UBXN11, UCHL1, UFD1, UFL1, UGDH, UGP2, UGT1A1, UMPS, UNC45A, UPP1, UQCRC1, UQCRH, USP14, USP15, USP35, USP39, USP4, USP47, USP5, USP7, USP8, USP9X, UTRN, VAMP8, VAPA, VAPB, VARS1, VASN, VASP, VCAM1, VCL, VCP, VIM, VKORC1, VNN1, VPS11, VPS26C, VPS35, VPS4B, VTN, VWF, WASF2, WASHC2A, WASL, WBP2, WDFY1, WDR1, WDR18, WFDC2, WFS1, WTAP, WWP1, XDH, XPNPEP1, XPO1, XPO7, XRCC1, XRCC4, XRCC5, XRCC6, XRN2, YAP1, YBX3, YIPF3, YKT6, YLPM1, YME1L1, YTHDF3, YWHAB, YWHAE, YWHAG, YWHAH, YWHAZ, YY1, ZC3H13, ZC3H15, ZC3H18, ZC3H4, ZC3HAV1, ZFP91, ZFPL1, ZFR, ZNF207, ZNF428, ZNF706, ZRANB2, ZYX
